Paper: PMC6345742
Source: Rummagene, which extracts columns of genes from supplementary tables. Genes are given as human symbols even where the study used another organism, and not in the table's order.

Column: 41598_2018_37277_MOESM2_ESM.xlsx-TABLE_S2-Table_S2_Details_of_the_26_variants_detected_via_Trio-WES_and_validated_by_means_of_Sanger_sequencing
Caption: main clinical parameters of patients included in the study are reported in Supplementary Figs **S1**  Supplementary Tables
Genes (13): CD248, MCPH1, LAMA5, EIF2AK4, OBSCN, ATP13A3, ZP4, KCNT1, CRACR2A, RANBP2, TTC21B, VPS18, RABEPK

Column: 41598_2018_37277_MOESM2_ESM.xlsx-TABLE_S3-Unnamed_1
Caption: main clinical parameters of patients included in the study are reported in Supplementary Figs **S1**  Supplementary Tables
Genes (14): VPS18, ACAD10, CRACR2A, PHKB, OBSCN, ZP4, CD248, LRRC40, RABEPK, ADAT1, ATP13A3, KCNT1, EP400, DNAH7
